Paper: PMC9849370
Gene lists read by software from the paper's tables and supplementary files (Rummagene). Names were converted to human gene symbols, whatever the organism studied; row order is not kept.

Column: Table_2.docx-0-Gene_Symbol
Caption: redundant information was deleted, a total of 511 genes were identified and listed in **Supplementary Material Additional file 2**  Click here for additional data file
Genes (476): ABCB11, ABCB4, ACADVL, ACE, ACTA1, ACVR2A, ADAM12, ADAMTS12, ADAMTS13, ADD1, ADGRG6, ADIPOQ, ADIPOR1, ADM, ADRB1, ADRB3, AFP, AGER, AGT, AGTR1, AGTR2, AHSP, AKAP12, AKR1C3, ALAD, ALB, ALG13, AMBP, ANGPT1, ANGPT2, ANXA2, ANXA5, APELA, APLN, APOA1, APOE, APOH, APOL1, AR, ARG1, ARG2, ARID1A, ARVCF, ASCL3, ATP8B1, AVP, BCL2, BCR, BDKRB2, BDNF, BMP6, BNIP3, BOK, BPIFA3, C19orf33, C3, CACNA1C, CALCA, CALCRL, CAPN10, CASP3, CAT, CBS, CCDC102B, CCL2, CCL5, CCN1, CD14, CD274, CD40LG, CD46, CD63, CD74, CD9, CDH5, CFB, CFH, CFI, CGA, CGB3, CGB5, CGB7, CHI3L1, CLEC4A, CLU, CMA1, COMT, CORIN, CP, CPB2, CRH, CRHBP, CRHR1, CRHR2, CRKL, CRP, CSF1, CSF2, CSH1, CSH2, CST3, CTDSPL, CTH, CTLA4, CTNNA3, CTRL, CX3CL1, CX3CR1, CXCL10, CXCL12, CXCL8, CXCR4, CYP11B1, CYP11B2, CYP17A1, CYP1A1, CYP3A5, DAXX, DCN, DDAH1, DDAH2, DHCR24, DHFR, DHPS, DIO1, DLK1, DNAH9, DNMT3A, DOK6, DRD2, EDN1, EDNRA, EDNRB, EFNB2, EGF, EGFR, ELANE, ENG, ENHO, ENO2, ENPEP, ENPP1, ENPP2, EP300, EPHB4, EPHX1, ERAP1, ERAP2, ERCC1, ERCC2, ERCC3, ERCC4, ERCC5, ERP44, ERVW-1, ESR1, ESR2, F10, F13A1, F2, F2R, F3, F5, F7, FABP4, FAS, FASLG, FDXR, FGF2, FGR, FLT1, FLT4, FN1, FNDC5, FOXP3, FST, FSTL3, FTO, G6PD, GADD45A, GAS6, GC, GCK, GCM1, GDF15, GNA12, GNB3, GP1BB, GPT, GPX1, GPX3, GPX4, GSTM1, GSTP1, GSTT1, GTF2E2, GTF2H5, GUSB, HADHA, HAMP, HAVCR2, HBA1, HBA2, HBB, HBEGF, HBZ, HIF1A, HIRA, HLA-A, HLA-C, HLA-DQA1, HLA-DQB1, HLA-DRB1, HLA-E, HLA-G, HMGB1, HMOX1, HMOX2, HNF1A, HP, HPGD, HPX, HRAS, HRG, HSD11B2, HSPA1L, HSPA4, HTRA1, HTRA3, HTRA4, ICAM1, IDO1, IER3, IFNA1, IFNG, IGF1, IGF2, IGFBP1, IGFBP3, IL10, IL13, IL15, IL16, IL17A, IL18, IL1A, IL1B, IL1RN, IL2, IL27, IL2RA, IL33, IL33R, IL4, IL5, IL6, INHA, INHBA, INHBB, INO80B, INS, INSR, IRS1, ITGA1, ITGA2B, ITGAM, ITGAX, ITGB1, ITGB2, JMJD1C, KCNE1, KDR, KHDC3L, KIF26B, KIR2DL4, KIR2DL5A, KISS1, KL, KNG1, KRT18, KRT19, L1CAM, LBR, LCN2, LEP, LEPR, LGALS1, LGALS13, LGALS9, LIPC, LMNTD1, LNPEP, LPA, LPL, LRP1B, LRP8, LRRC56, LTA, LVRN, MAPK1, MBL2, MEI1, MET, MFN2, MIF, MMP1, MMP14, MMP2, MMP3, MMP7, MMP8, MMP9, MPLKIP, MPO, MTHFR, MTNR1B, MTR, MTRR, MTUS1, MUC16, MYH7, MYO1D, NAGLU, NAMPT, NCR1, NDRG1, NEU1, NFE2L2, NFKB1, NLRP3, NLRP7, NOD2, NOS1, NOS2, NOS3, NOSTRIN, NOTCH1, NOX1, NPHS1, NPPA, NPPB, NPR3, NR1H2, NR1H3, NR1H4, NR3C1, NR3C2, NRAS, NRP1, NSD1, OLR1, OSM, OXT, PAPPA, PAPPA2, PDCD1, PDE5A, PDHA1, PECAM1, PF4, PGF, PIGF, PLAC1, PLAT, PLAU, PLG, PON1, PPARD, PPARG, PPBP, PPIA, PRCP, PRKDC, PRL, PROCR, PROK1, PRSS8, PSG1, PTEN, PTGS2, PTPN11, PTPRO, PTX3, RAPSN, RARRES2, RBP4, RELA, REN, RETN, REV1, RGS2, RIT1, RNF113A, RREB1, RUNX1, RYR1, S100B, SCN5A, SDC1, SEC24C, SELE, SELL, SELP, SEMA3B, SERPINA1, SERPINB2, SERPINC1, SERPINE1, SERPINF2, SFMBT1, SHBG, SIGLEC6, SIRT1, SLC17A5, SLC22A5, SLC25A20, SLC26A3, SLC2A1, SLC9A3, SOCS3, SOD1, SOD2, SOD3, STAT3, STOX1, STOX2, SULT1A3, SYNPO, TAC3, TACR3, TARS1, TBX1, TEK, TF, TFPI, TFPI2, TFRC, TGFB1, TGFB2, TGFB3, TGFBR1, TGFBR2, THBD, THSD1, TIMP1, TIMP2, TLR2, TLR3, TLR4, TLR9, TNF, TNFRSF1A, TNFSF13B, TOP6BL, TP53, TTN, TTR, TUG1, TXN, UCN, UFD1, UTS2, VCAM1, VDR, VEGFA, VEGFB, VEGFC, VHL, VSIG4, VTN, VWDE, VWF, WBP1, WNK1, WNT2, XPA

Column: Table_6.docx-0-Name; Table_3.docx-0-Gene_Symbol
Caption: betweenness centrality, and closeness centrality. The results of the PPI network are shown in **Supplementary Material Additional file 6**  Click here for additional data file
Genes (66): ACE, ADIPOR1, AGTR1, AKR1C3, AR, BCL2, CASP3, CAT, CCL2, CRP, CXCL12, CXCL8, CYP11B1, CYP11B2, CYP17A1, CYP1A1, DRD2, EDN1, EGFR, ESR1, ESR2, F3, HIF1A, ICAM1, IL10, IL1A, IL1B, IL6, INSR, IRS1, ITGB1, MAPK1, MIF, MMP1, MMP2, MMP9, MPO, NFE2L2, NOS2, NOS3, NR1H3, NR1H4, PAPPA, PECAM1, PLAT, PLAU, PON1, PPARG, PTEN, PTGS2, RELA, SELE, SERPINE1, SHBG, SIRT1, SOD1, SOD2, STAT3, TGFB1, TGFB2, TLR9, TNF, TP53, TTR, VCAM1, VEGFA

Column: Table_1.docx-0-Gene_Symbol
Caption: the databases mentioned above after deleting the duplicate targets. These targets were listed in **Supplementary Material Additional file 1**  Click here for additional data file
Genes (333): AAGAB, ABAT, ABCB1, ABCC1, ABCC2, ABCG1, ABCG2, ACE, ACHE, ADIPOR1, ADIPOR2, ADNP, ADORA2A, ADRA2A, ADRA2C, AGTR1, AHR, AHSA1, AKR1B10, AKR1C3, AKT1, ALDH5A1, ALOX15, ALOX5, ALPL, ANPEP, APAF1, APOBEC3A, APOBEC3G, APP, AR, ATP4A, BACE1, BAK1, BAX, BBC3, BCAM, BCHE, BCL2, BCL2A1, BCL2L1, BCL2L11, BIRC3, BIRC5, BRCA1, BRCA2, BSG, C5AR1, CA1, CA12, CA13, CA14, CA2, CA3, CA4, CA5A, CA5B, CA6, CA7, CA9, CACNA1B, CACNA1H, CASP3, CASP9, CAT, CBR1, CCL2, CCNB1, CCND1, CCND2, CCNE1, CCNE2, CCR2, CD28, CD320, CD80, CDC25B, CDC42, CDK1, CDK4, CDK5, CDK6, CDK7, CDKN1A, CES1, CES2, CFLAR, CHRFAM7A, CHRM1, CHRM2, CHRM4, CHRM5, CHRNA4, CHRNA7, CISD1, CLK1, CNR2, COL2A1, CREBZF, CRP, CSNK2A1, CTDSP1, CTNNB1, CUL3, CXCL12, CXCL8, CYP11B1, CYP11B2, CYP17A1, CYP19A1, CYP1A1, CYP1A2, CYP1B1, CYP2C19, CYP2C9, CYP3A4, CYSLTR1, DDIT3, DHODH, DPEP1, DPP4, DRD1, DRD2, DRD4, DRD5, DUOX2, DUSP3, DYRK1A, DYRK1B, EDN1, EGFR, EIF2S1, EIF6, ERN1, ESR1, ESR2, ESRRA, ESRRB, F3, FLT3, FOS, FOXO1, FOXO3, FYN, G6PC1, GALR3, GCH1, GFER, GJA1, GLO1, GPR35, GRIA2, GRIN1, GRIN2B, GRM4, GSK3A, GSK3B, HCAR2, HDAC1, HDAC2, HDAC3, HDAC4, HDAC6, HDAC8, HGF, HIF1A, HNF4A, HSD17B1, HSD17B14, HSD17B2, HSP90AA1, HSP90AB1, HSPA5, HTR1E, HTR2C, HTR5A, HTR6, ICAM1, IGF1R, IL10, IL17B, IL1A, IL1B, IL6, INSR, IRS1, ITGB1, JAK1, JUN, KCNK2, KDM1A, KEAP1, KIT, KLF10, LCK, LGSN, LTB4R, MAOA, MAOB, MAPK1, MAPK3, MAPK8, MAPKAPK2, MAPT, MCL1, MDM2, METAP2, MGAM, MGLL, MIF, MMP1, MMP12, MMP2, MMP9, MPO, MTOR, MYC, NCOA2, NFE2L2, NFKBIA, NOS2, NOS3, NQO1, NQO2, NR1H3, NR1H4, NR2F2, NTRK1, ODC1, OPRD1, OPRK1, OPRM1, PAPPA, PDE4D, PDGFRA, PDGFRB, PECAM1, PIK3CA, PIK3CB, PIM1, PLA2G1B, PLAT, PLAU, PLIN1, PLIN5, PMAIP1, POLB, PON1, PPARA, PPARG, PRKACA, PRKAG2, PRKCA, PRKCB, PRKCD, PRKCE, PRKCG, PRKD1, PRSS2, PTEN, PTGER2, PTGES, PTGS1, PTGS2, PTK2, PTK2B, PTN, PTPN1, PTPN22, PTPN7, PTPRC, PYGO1, RAC1, RAF1, RARA, RARB, RARG, RELA, RET, RIPK2, RORA, RPS6, RPS6KA3, RUNX1T1, S100A9, S1PR1, S1PR2, S1PR4, S1PR5, SELE, SERPINE1, SHBG, SIGMAR1, SIRT1, SIRT2, SLC2A4, SLC6A2, SLC6A3, SOD1, SOD2, SPARC, SRC, SREBF1, STAT1, STAT3, STS, SULT1E1, SYK, TAAR1, TEP1, TERT, TGFA, TGFB1, TGFB2, THRA, TLR9, TNF, TNFRSF10A, TNFRSF10B, TNFSF10, TP53, TRAF2, TTR, TUBA1A, TUBB1, TUBB2B, TUBB3, TYR, VCAM1, VEGFA, XDH, XIAP, XRCC6

Column: Table_7.docx-0-Name
Caption: IL1A, and EGFR in the TP network for their high frequency (>10 times) ( **Supplementary Material Additional file 7**)  Click here for additional data file
Genes (52): ACE, ADIPOR1, AGTR1, AR, BCL2, CASP3, CAT, CCL2, CXCL12, CXCL8, EDN1, EGFR, ESR1, ESR2, F3, HIF1A, ICAM1, IL10, IL1A, IL1B, IL6, INSR, IRS1, ITGB1, MAPK1, MMP1, MMP2, MMP9, NFE2L2, NOS2, NOS3, NR1H3, PECAM1, PLAT, PLAU, PPARG, PTEN, PTGS2, RELA, SELE, SERPINE1, SIRT1, SOD1, SOD2, STAT3, TGFB1, TGFB2, TLR9, TNF, TP53, VCAM1, VEGFA
